Paper: PMC5896174 (part 2 of 6)
Source: Rummagene, which extracts columns of genes from supplementary tables. Genes are given as human symbols even where the study used another organism, and not in the table's order.

Column: mmc4.xlsx-Table_S4-Unnamed_28
Genes (156): AAK1, ABHD2, ACAT2, ACSL3, AHCTF1, AIDA, ANKRD36, ANKRD36B, ANKRD55, AQP3, ARL4A, ASB3, BCAP29, BCLAF1, BCOR, BMP2K, BRCA1, BRI3BP, BRMS1L, C12orf75, CAST, CCDC137, CCDC24, CCNT1, CD38, CD82, CDA, CENPP, CEPT1, CGAS, CHSY3, CLEC12A, CRCP, CTNNAL1, CXCL8, CXCR4, CXorf38, CYB5R2, CYP46A1, DCAF11, DMXL2, DNAJC5B, DNM1, DUSP6, EBF3, EFHD1, FADS3, FAM91A1, FANCB, FARSA, FIBCD1, FOXP1, FUT7, GAMT, GDF11, GET4, HACD3, HBS1L, HOXA6, IKBIP, IL2RB, ILRUN, INF2, ING5, ITPKA, ITPRIPL2, IVD, KHDRBS3, KIAA1958, KLHL15, KPNA5, LARP1B, LIN7A, LSM12, MARCHF3, MBNL3, MCUB, MEF2A, MLC1, MPP2, NAPG, NFAT5, NFE2, NNMT, NOL12, NR2C2, NUF2, NXPE3, OAF, OMD, OSBP2, OTX1, P2RY2, PAK2, PALM, PDK3, PLAU, PPFIBP1, PPP4R3A, PRMT2, PTPRC, RAB26, RAB27A, RASGRP2, RBAK, RBBP8, RCAN3, RGCC, RHEX, ROPN1L, RTN4R, SCAMP1, SEC22C, SEC61A2, SEPTIN3, SIKE1, SIM1, SIRPD, SLC22A4, SLC25A40, SND1, SOCS4, SORCS2, SOX18, SPIN1, SSR2, TAF13, TAOK1, TBC1D23, TBX3, TGFBRAP1, TGM4, TGM5, TMC8, TMEM170A, TOP1MT, TOR1AIP2, TP53INP1, TRAPPC2, TRIM14, UBE2V1, UBR7, ULK1, UPP1, USP32, VAC14, VASN, WHAMM, YPEL2, YTHDC1, ZKSCAN1, ZMYND10, ZNF326, ZNF641, ZNF669, ZRANB2

Column: mmc4.xlsx-Table_S4-Unnamed_29
Genes (272): ABCB4, ABCD1, ABCF2, ABHD6, ACP2, ACP3, ADCY4, ADCY6, AGPAT1, AGTRAP, ALAS1, ALOX5, ALOX5AP, ANKDD1A, ANXA1, AP2A2, APOBR, ARAP1, ARHGAP10, ARHGAP18, ARHGDIA, ARID5B, ARTN, ATAD5, ATG16L2, ATN1, ATOSB, ATP13A2, ATP7A, B3GNT5, B3GNT8, BAG1, BBS1, BCL6, BTG2, C1RL, C6orf120, CARM1, CATSPER1, CBX7, CC2D1A, CCDC25, CCL2, CCL3L3, CCR1, CCSAP, CD36, CD63, CDKN1A, CEP162, CHI3L1, CIZ1, CLEC3B, CLN8, CMYA5, COL7A1, COPZ2, CORO1C, CSRNP1, CTIF, CTR9, CTSF, CTSZ, CXCL16, CYBB, CYP1B1, CYTH1, DCTN1, DENND1A, DIRAS1, DMWD, DNAJB2, DNAJC22, DNM1, DRC9, DUSP4, DUSP8, ELL2, EMC10, EOMES, EPAS1, F11R, FAM20C, FAM8A1, FAR1, FCER1G, FCHO1, FERMT3, FIG4, FILIP1L, FNIP2, FOS, FOSL1, FOXD4, FOXP4, FTH1, FURIN, FZD6, GAA, GAS7, GDI1, GGA2, GNG7, GPNMB, GPR137B, GRINA, GTPBP2, H1-10, HBEGF, HECTD3, HGD, HIPK2, HMG20B, HMOX1, HP, HTT, IER5L, IFI27L2, IKBKE, IKZF4, IL1B, ITGAM, ITM2B, JAZF1, KCND1, KCNMB1, KIF13B, LPAR2, MAFB, MAP3K11, MAPK7, MBP, MCFD2, MCOLN1, MCOLN3, MDK, MED12, MED15, METTL9, MICALL2, MLXIPL, MOV10, MSC, MVP, MXI1, MYL9, MYO1F, MYO9B, MYOZ1, NAGK, NCDN, NCF2, NCOA7, NDUFAF3, NEDD4L, NFIL3, NFKB2, NPM2, NPTX1, NQO1, NRGN, NT5E, ORAI3, OSGIN1, PALLD, PAQR6, PDE1B, PGAP6, PHLPP1, PIMREG, PIP4K2A, PKM, PKN2, PLA2G15, PLCB2, PLEKHA4, PLEKHO1, PLEKHO2, PLPP6, PNPLA2, POLD4, PPARD, PPARG, PRDM1, PREX1, PRKCA, PRKCB, PSMB9, PYGL, RAB40C, RAB6A, RABGAP1, RAP2C, RAPGEF1, RBM47, RECQL5, RELB, RELL2, RENBP, RHOBTB3, RIMBP3, RNF19B, RTN2, SAT2, SCAMP5, SDC2, SEMA3A, SEMA4B, SEPTIN7, SERAC1, SETBP1, SH3BGRL2, SH3GLB2, SIN3B, SLA, SLC15A3, SLC23A2, SLC35A4, SLC38A7, SLC67A1, SLC9A8, SMAD3, SMPD1, SORT1, SOX5, SPTAN1, SRC, SSBP3, ST14, STAT2, SUCNR1, TAF1, TAF10, TESK1, TGFBI, TGFBR2, TMEM117, TNFAIP1, TNFAIP2, TNFSF9, TP53INP2, TP53RK, TPM2, TPP1, TRG, TRIM56, TRIM69, TSPAN14, TTYH3, UBASH3B, UBE2R2, UBE3B, USP47, VAPA, VASP, VKORC1, VPS35L, VPS9D1, WDR81, WIPI1, WWC3, XYLT1, YJEFN3, YPEL3, YPEL5, ZCCHC24, ZER1, ZFAND3, ZNF219, ZNF333, ZNF385A, ZSWIM8

Column: mmc4.xlsx-Table_S4-Unnamed_30
Genes (296): AAK1, ABCB10, ABHD17B, ACSL3, ADK, AGAP4, AGFG1, AGPAT2, AHCTF1, AIDA, AIFM1, AKAP9, AKIRIN1, ALDH7A1, ALG1, ALYREF, AMD1, ANKRD36, ANKRD36B, ANKRD46, ANKRD55, ARL4A, ASB3, ATAD3B, ATF2, ATP11C, ATP13A3, ATRX, AZIN1, B3GNT2, BCAP29, BCLAF1, BRCA1, BRI3BP, BRMS1L, BROX, BTBD1, CACYBP, CAPRIN1, CARNMT1, CCDC137, CCNC, CCNT1, CCT6A, CCT7, CDC42, CDK5RAP3, CDKN2C, CDV3, CEP43, CEPT1, CFAP298, CHRNA5, CLEC2D, CLK3, COX11, CRCP, CSDE1, CSGALNACT2, CTDSPL2, CTXN1, CUL4B, CWC25, CXCR4, DDX17, DDX47, DEFB1, DHX9, DPAGT1, DPH2, DPM2, DPP7, DTD2, E2F5, EBAG9, EBF3, ECD, ECT2, EFHD1, EIF4H, ERCC8, ERI2, EZH2, F8A3, FAF1, FAM86B1, FAM91A1, FARSA, FASTKD4, FBXO7, FBXO9, GALR2, GAR1, GAS6, GATD1, GEMIN5, GET4, GFM2, GLUL, GMCL1, GOLGA7, GPHRB, GRB2, GTF2H3, GTF2I, HACD3, HBS1L, HELB, HM13, HMBS, HNRNPA1, HNRNPM, HOXA6, HOXA9, HSPBP1, HSPD1, IFT38, IKBIP, IKZF5, ILF3, ING3, ING5, IRAK1BP1, IREB2, ITPRIPL2, IVD, KHDRBS3, KIAA1143, KIAA1958, KIF5B, KNL1, LARP1B, LBR, LMAN1, LRRC37A, LSM12, MAEA, MAGED2, MANEA, MAPK14, MARCHF3, MAT2B, MATR3, MCCC2, MCL1, MCM7, MCRS1, MDFIC, MDN1, MED27, MEF2A, MEST, MLC1, MOCS2, MRPL30, MRPS12, MS4A2, MS4A3, MSMO1, NAMPT, NCAPH2, NDUFAF4, NEK4, NEK7, NFAT5, NFATC2IP, NIPA2, NLN, NME1, NOC4L, NR2C2, NSF, NUF2, NUP37, NUP50, NUS1, OMD, OPN3, OR52N2, OTX1, PAIP2, PAK2, PCGF6, PCNA, PDXDC1, PGAM1, PLEKHB2, PNMA3, POGZ, POLR2M, PPFIBP1, PPM1G, PPP2R5D, PPP4R2, PPP4R3A, PRIM2, PRKDC, PRMT2, PRPF6, PSEN1, PSMA1, PSMC4, PTPRC, PYROXD1, RABL3, RAD21, RAE1, RASSF1, RBAK, RBBP8, RBM41, RFC3, RIF1, RIOK1, RIOX2, RNF11, RNF19A, RNPS1, RPL13, RPL29, RPL41, RPS26, RPS6KA3, RPS7, SAR1B, SBNO1, SCAMP1, SCP2, SDHA, SDHAF3, SEC22C, SERPINB2, SETD3, SF3B1, SIKE1, SKP2, SLC10A4, SLC25A24, SLC25A3, SLC25A40, SLC39A3, SLC39A6, SLC39A9, SNAP23, SND1, SNX5, SON, SORD, SPAG9, SPTLC1, STAR, STARD7, STMN1, STOM, SYPL1, TBC1D23, TCAIM, TCP1, TCTN3, TGFBRAP1, THAP4, TMEM170A, TNPO1, TOP1, TOP1MT, TPM3, TRAPPC13, TRIM13, TSC22D1, TUBB, TUBB6, TUBG1, TVP23C, UBE2V1, UGP2, UNC93B1, UQCC1, USP10, UTP14A, WDR43, WDR5, WHAMM, WWOX, YTHDC1, YWHAZ, ZBTB16, ZKSCAN1, ZNF274, ZNF292, ZNF326, ZNF485, ZNF519, ZNF644, ZNG1A, ZRANB2, ZWINT

Column: mmc4.xlsx-Table_S4-Unnamed_31
Genes (156): ACKR4, ACOX2, ACP3, ADGRG5, AIF1, ALOX5AP, AMY2A, ANKDD1A, ANOS1, AP1S2, APOBR, ARHGAP9, ARMH1, ATG16L2, ATP6V1C2, BANK1, BCL6, BMP4, BTK, BTN3A2, C1orf54, CACNA1E, CACNA2D3, CCDC88B, CCL2, CCL23, CCR2, CD209, CD244, CD300A, CD300LF, CD36, CD53, CDK20, COL15A1, COL4A1, COL9A2, CORO1A, COTL1, CSF1R, CTSS, CXCL8, CXCR2, CYBB, CYSLTR1, DHRS9, EAF2, ELL2, ELMO1, FAM107B, FAM43A, FCGR1A, FCGR2A, FHL2, FILIP1L, GAPT, GAS7, GBGT1, GIMAP5, GLIPR1, GLIPR2, GM2A, GNG7, GPNMB, GPR18, HNMT, HP, IGSF6, IKZF1, IL1B, IL1RN, IL6R, IPCEF1, IRAG2, ITGAM, KCNMB1, KYNU, LGALS3, LGALS9, LILRA2, LPXN, LRRC3B, LST1, LY86, LYL1, LYZ, MAFB, MEF2D, MICAL1, MRTFA, MS4A14, MS4A6A, MS4A7, MSC, MYL9, MYOF, MYOZ1, NAPSA, NCALD, NCF2, NCOA7, NLRP3, NME8, NPAS1, NRGN, PALLD, PAQR8, PARP10, PDE4D, PDE7B, PHACTR1, PKIB, PLA2G4A, PLAC8, POU2F2, PRDM1, PREX1, PSMB9, PTGER4, PTGS1, RBM47, RELL2, RGS18, RIPK3, RUBCNL, SAMSN1, SCAMP5, SCPEP1, SERPINB2, SERPINI2, SETBP1, SGK1, SGK3, SLA, SLC15A2, SLC15A3, SLC1A3, SLC25A37, SMYD3, SORL1, SPI1, ST14, ST3GAL6, SUCNR1, TASL, TDRD7, TGM5, THBS4, TLR4, TNFSF13B, TREM2, UBASH3B, WDR49, WDR91, XYLT1, ZNF385A

Column: mmc4.xlsx-Table_S4-Unnamed_32
Genes (96): ALDH7A1, AQP3, B4GALT2, BMP2, BRMS1L, CABLES1, CARD10, CCDC136, CD82, CD9, CDH2, CELF2, CHPF, CHST13, CHSY3, CKB, CNKSR3, CNN3, CNRIP1, COCH, COL6A1, CRACDL, CSPG5, CTTN, CTXN1, CXCR4, DLX3, DMWD, DYRK3, EBF3, EFHD1, ENC1, F3, FADS3, FGD1, FGFR3, FMOD, GATA2, HES1, HS3ST3A1, IL2RB, IRX6, ITGB5, ITM2A, KDELR3, MCUB, MLC1, MLXIPL, MPZL1, MXRA7, NCKAP1, NFE2, NNMT, NT5DC2, NUP37, NUP62CL, OSBP2, OSBPL11, P3H3, PALM, PBX4, PGBD5, PLOD2, PTGDS, PTK2, PXYLP1, RBPMS2, RHBDF1, RHEX, RHPN2, RRAS2, RTL3, SEPTIN3, SH3PXD2A, SHISAL1, SLC20A1, SLC35F1, SLC51A, SMO, SNTB2, SOX18, SRPX, TBX1, TBXA2R, TEAD3, TGM2, TMEM54, TNF, TOP1MT, TP53INP1, TSPAN4, TSPAN6, ULK1, VASN, WT1, ZBTB16

Column: mmc4.xlsx-Table_S4-Unnamed_33
Genes (250): ABCA1, ABCB4, ABCD1, ACP3, ADORA2B, ADRB2, AGPAT5, ALAS1, ALDH3B1, ALOX5, ALOX5AP, ANAPC15, APLP2, APOBEC3C, APOBR, ARHGAP10, ARID5B, ATAD5, B3GNT8, BAMBI, BAX, BCL6, BGLAP, BMP8A, BTG2, CAPG, CARM1, CCL2, CCR1, CD151, CD209, CD36, CD53, CD83, CDC25A, CEP57, CHI3L1, CIZ1, CKAP4, CLDND2, CLEC3B, CMYA5, COX14, CRTC1, CSTA, CTSB, CTSH, CTSS, CTSZ, CXCR4, CYB561A3, CYBB, CYP27A1, CYP4V2, CYTH1, DAB2, DIRAS1, DNPH1, DUSP4, ELL2, ELOVL1, EVI2A, FAM193B, FAM20C, FBRSL1, FCER1G, FERMT3, FGR, FLT3, FNIP2, FOSL1, FOXP4, FTH1, GAS7, GBP5, GLIPR1, GNG7, GPR132, GPS2, GTPBP2, H1-10, H2BC9, HCN3, HEXA, HIPK2, HMOX1, HP, HSD11B1, HYDIN, IFI35, IKZF4, IL1B, INF2, INO80, INPP5A, INTS5, IQGAP2, IRF9, ITGAL, ITGAM, ITGB1, JAZF1, KCND1, KIFC3, KLF6, LATS2, LDLRAP1, LENG8, LGALS9, LMNA, LPAR1, LST1, LTC4S, MAD1L1, MAFB, MBOAT1, MCEMP1, MCOLN1, MCOLN3, MEX3D, MFSD12, MITF, MLXIPL, MOV10, MSC, MYL9, MYO1F, MYOF, NAPSA, NCEH1, NDST1, NDUFAF3, NEDD4L, NFIC, NFKB2, NME8, NOD2, NQO1, NR1H2, NRGN, NRM, NT5E, OGFR, OLIG1, ORAI3, OSGIN1, PAFAH2, PAG1, PANX2, PDE4D, PDLIM1, PEMT, PERP, PIP5K1C, PIR, PKD1, PKM, PLA2G15, PLEC, PLEKHA4, PLEKHO1, PLEKHO2, PLP2, PPP1R14C, PRDM1, PSMB9, PTGFRN, PTPN23, PTPRE, PYGL, PYROXD2, RAB12, RAB40C, RBM47, RELB, REX1BD, RHBDD2, RNF166, RNF19B, RPA4, RPL14, RPS6KA3, RTL8A, RUNX1, S100A11, SBNO2, SCAMP4, SCAMP5, SEMA3A, SETD1B, SFI1, SKIDA1, SLA, SLC29A3, SLC35A4, SLC38A7, SLC9A8, SMPD1, SORT1, SRC, SRM, SSBP3, ST14, ST6GALNAC6, STK38L, STRN4, STXBP2, SUCNR1, TAF1, TAPBPL, TFE3, TGFBR2, THBD, TMEM121B, TMEM143, TMEM147, TMEM184B, TMEM250, TMEM63A, TNFAIP1, TNFAIP2, TNFAIP3, TNFRSF21, TNFSF14, TNFSF9, TP53I3, TPCN1, TREM2, TRIM56, TRIM69, TRMT44, TSPAN14, TTLL4, TTYH3, TXN2, UBE2S, VAMP3, VASP, VIT, WLS, WWC3, YJEFN3, YPEL3, ZBTB4, ZHX2, ZNF219, ZNF333, ZNF362, ZNF385A, ZNF574

Column: mmc4.xlsx-Table_S4-Unnamed_34
Genes (239): AAK1, ABCC4, ABHD17B, ACP6, ACSL3, ADGRA3, AFF2, AGFG1, AHCTF1, AIFM1, AMD1, ANKRD36, ANKRD36B, ANKRD55, ANXA8L1, ART3, ATF2, ATP13A3, AZIN1, B3GNT2, BCAP29, BRCA1, BRMS1L, BTBD1, CAMKV, CAPRIN1, CASP9, CCL23, CCNC, CCT6A, CCT7, CD38, CD82, CDC42SE2, CDKN2C, CEP70, CEPT1, CFAP298, CHMP6, CHSY3, CLBA1, CLEC2D, CLK3, CNKSR3, CNR1, CPEB4, CSDE1, CSGALNACT2, CTBP1, CTDSPL2, CTNNAL1, CTXN1, CXorf38, CYP46A1, DBR1, DCAF11, DCAF6, DEFB1, DEPTOR, DHX40, DMXL2, DNAAF19, DNAI3, DNM1, DPAGT1, DPH2, DPP7, DPY19L3, DYRK1A, DZIP1, ECT2, EIF4H, ERI2, ESF1, FAF1, FAM86B1, FAM91A1, FAR2, FASTK, FBP1, FBXL17, FBXO7, FOXP1, FOXP2, GALK2, GATD3, GET4, GFM2, GLCCI1, GLDC, GMCL1, GOLGA7, GPA33, GPHRB, GPR160, GTF2H3, HACD3, HBS1L, HHLA2, HLA-DRA, HNRNPA1, HNRNPM, HSF2BP, HSPA4L, HSPD1, IFT38, IFT57, IGFBP4, IL6R, IRAK1BP1, ITPRIPL2, IVD, KIAA1143, KITLG, LSM12, MAEA, MAP1B, MARCHF3, MAT2B, MCL1, MCM7, MCRS1, MDFIC, MED27, MESP1, MLC1, MOCS2, MS4A6A, MS4A7, MXD4, NAT1, NCAPH2, NEK7, NFAT5, NID1, NIPA2, NPAS1, NRAS, NSF, NUDT6, NUF2, NUP37, NUS1, OAT, OPN3, OSBP2, OTULINL, OTX1, PCGF6, PCOLCE2, PDE7A, PGAM1, PHC3, PHLDB3, PHTF2, PKP2, PLAC8, PNMA3, POGZ, POLR2M, PPFIBP1, PPP2CB, PPP4R2, PPP4R3A, PRIM2, PRKDC, PRMT2, PRPF6, PSEN1, PTK2, PTPRC, RAB27A, RBM12, RGCC, RIOK1, RNF11, RNF19A, ROS1, RPL29, SBNO1, SCAMP1, SEC22C, SEL1L3, SEMA6A, SF3B1, SIGIRR, SLC1A3, SLC25A24, SLC39A6, SLC39A9, SLTM, SNAP23, SNX5, SON, SORCS2, SORD, SPAG9, SPTBN1, SREK1IP1, TAOK1, TASL, TBC1D23, TCP1, TENT5C, TET1, TEX15, TFG, TGFBRAP1, TGM4, TNPO1, TOP1MT, TPM3, TRAPPC2, TSC22D1, TTC7A, TUBB6, TUBG1, TVP23C, TWF1, UGGT1, UGP2, USP12, USP32, WAC, WASHC2C, WDR43, WDR47, WDR49, WSB1, YTHDC1, YWHAE, YWHAZ, ZFP69B, ZKSCAN1, ZMYND10, ZNF280A, ZNF670, ZNG1A, ZWINT

Column: mmc4.xlsx-Table_S4-Unnamed_35
Genes (289): ABCD1, ACKR4, ACOX2, ACP3, ADA2, ADCY6, ADGRG5, ADSS1, AGPAT1, ALAS1, ALOX5, ALOX5AP, ANPEP, ANXA1, AP2B1, APBA2, APOBEC3C, APOBR, ARAP1, ARHGAP18, ARHGAP25, ARHGEF3, ARID5B, ARPP19, ARTN, ATAD5, ATOSB, ATP13A2, ATP5IF1, BAIAP2, BBS1, BCL6, BCR, BEGAIN, BIN1, BIN2, BMI1, BMP8A, BRD3, BTG2, C6orf47, CARM1, CASP7, CC2D1A, CCDC88B, CCL2, CCL20, CCL3L3, CCND1, CD209, CD300A, CD300C, CD36, CD4, CD83, CDKN1A, CDS1, CHI3L1, CIAO2B, CIZ1, CLEC3B, COL15A1, COPZ2, CSRNP1, CSTA, CTIF, CTSF, CUEDC1, CX3CR1, CXCL16, CYBB, CYP1B1, CYP27A1, DCTN1, DEPP1, DIRAS1, DMWD, DNAJC22, DNM1, DNPH1, DOCK6, DOK2, DUSP5, ELL2, ELMO1, EMC10, EOMES, EPAS1, EPHB1, EXT2, FAM20C, FAM43A, FAR1, FBXO6, FCHO1, FERMT3, FGR, FOXL2, FOXO1, FOXP4, FURIN, GAS7, GBP5, GLIPR2, GMPR, GNAI2, GPNMB, GPRIN1, H1-10, HBEGF, HECTD3, HGD, HIPK2, HMOX1, HP, HPSE, HRH1, HYDIN, ICOSLG, IFITM2, IL1B, IL27RA, IL3RA, INF2, IRF9, ITGAM, ITM2C, JAZF1, JUP, KCND1, KIF13B, KIFC3, LAMA5, LDLRAP1, LGALS9, LMNA, LRRC17, MAFB, MAMDC4, MAN1C1, MAPK1, MAPK7, MDK, MED15, METTL9, MICALL2, MLXIPL, MMAB, MOV10, MSC, MT2A, MVP, MYD88, MYL9, MYO1F, MYOZ1, NBEAL2, NCDN, NCF2, NDST1, NEK6, NFE2, NFKB2, NKG7, NKX2-2, NLRX1, NME8, NOD2, NPM2, NPTX1, NR3C1, NRGN, NSD1, NT5E, NUDT21, OGFR, OLIG1, OLIG2, ORAI3, OSGIN1, PALLD, PAQR6, PARP12, PDCD6IP, PDE1B, PDLIM1, PGBD5, PITPNC1, PKM, PLA2G15, PLCB2, PLEC, PLEKHA4, PLEKHH1, PLEKHO1, PLEKHO2, PLPP7, PLXNB1, PNKD, POLD4, PPP1R14C, PPP1R26, PRAM1, PRDM1, PREX1, PSENEN, PSMD7, PSTPIP1, PTPRE, PYGL, PYROXD2, RAB11FIP1, RAB40C, RASA3, RBM47, REC8, RELB, RELL2, RHBDD2, RNF166, RNF19B, RTN2, SAMSN1, SASH3, SBNO2, SCAMP5, SDC4, SEMA3A, SEMA4B, SETBP1, SH3BGRL2, SH3BP1, SHKBP1, SLA, SLC15A3, SLC29A3, SLC35A4, SLC7A7, SLFN12, SLPI, SORBS3, SORT1, SRC, SSBP3, ST14, ST3GAL5, SUCNR1, SUFU, TAF1, TBC1D1, TFE3, TGFBI, TGFBR2, THBD, TMEM121B, TMEM63A, TNFAIP2, TNFSF13B, TNFSF14, TP53I3, TP53INP2, TPD52L1, TPRG1L, TRG, TRIP10, TRMT44, TSC2, TSPAN14, TSPAN6, TTYH3, TXNRD1, TYRO3, UBASH3B, VASP, VILL, VPS36, VPS9D1, WIPI1, WNK4, WWC3, YAF2, YJEFN3, YPEL3, ZCCHC24, ZHX2, ZNF385A, ZNF469, ZNF580, ZNF706

Column: mmc4.xlsx-Table_S4-Unnamed_36
Genes (239): AAK1, ABCB10, ABHD17B, ACSL3, ADK, AFF1, AGAP4, AGFG1, AHCTF1, AIDA, AIFM1, ALDH7A1, ALG11, AMACR, AMD1, ANKRD36, ANKRD36B, ANKRD46, ANXA2, AP1S3, ARL4A, ARMC10, ASB3, ATF2, ATP13A3, ATRX, AZIN1, B3GNT2, BCLAF1, BMP2K, BRCA1, BRD10, BRMS1L, BTBD1, CACYBP, CAPRIN1, CCDC137, CCNC, CCT6A, CCT7, CDC42, CDC42SE2, CDH2, CDK5RAP3, CDKN2C, CELF2, CEPT1, CGAS, CLEC2D, COQ6, CRTAP, CSDE1, CSGALNACT2, CTBP1, CTDSPL2, CXCR4, DAP3, DBR1, DHFR, DONSON, DPAGT1, DPH2, DPP7, DUSP6, DYRK1A, EBAG9, EBF3, ECD, ECT2, EIF4H, ERCC8, ERI2, ERLIN2, EZH2, FAM86B1, FASTK, FBXO7, FBXO9, FBXW7, GALK2, GATD3, GET4, GFM2, GOLGA7, GPHRB, GTF2I, H2AC6, H2BC11, H2BC18, H4C14, HBS1L, HLTF, HM13, HMBS, HNRNPA1, HNRNPM, HSPD1, IKBIP, ITPRIPL2, IVD, KITLG, KLHL15, KYAT3, LARP1B, LMAN1, LSM12, LY75, MAEA, MAGED1, MAGED2, MANEA, MAPK14, MARCHF3, MAT2B, MBTPS2, MCL1, MCM7, MCRS1, MCUB, MDFIC, MED27, MLC1, MOCS2, MRE11, NAT1, NCAPH2, NEK7, NFAT5, NFYA, NIPA2, NR2C2, NUDT6, NUF2, NUP35, NUP37, NUS1, OMD, OTX1, PAIP2, PARVB, PCGF6, PCNA, PDXDC1, PEDS1, PGAM1, PIAS2, PKIB, PLAA, PLEKHB2, PNMA3, POGZ, POLR2M, PPFIBP1, PPP2CB, PPP2R2D, PPP2R5D, PPP4R3A, PRIM2, PRKDC, PRMT2, PRPF6, PSMC4, PTPRC, PYROXD1, RABL3, RAE1, RANBP3, RASSF1, RBAK, RBBP8, RBM12, RBM41, RCC1L, RFC3, RIOK1, RNF11, RNF6, RPS6KA3, SBNO1, SCAMP1, SCP2, SEC22C, SERPINB2, SERPINB8, SETD3, SIM1, SIRPD, SKP2, SLC25A24, SLC39A6, SND1, SNX5, SON, SPAG9, SPTLC1, SRP9, STMN1, SYPL1, TBC1D23, TCAIM, TCEAL1, TCP1, TCTN3, TFG, THAP4, TMEM170A, TNPO1, TOP1MT, TPM3, TRAPPC13, TRAPPC2, TRIM14, TSC22D1, TSPAN3, TUBB, TUBB6, TUBG1, TVP23B, TVP23C, TXNDC5, UBE2V1, UBL7, UGP2, UNC93B1, USP32, USP4, WAC, WDR1, WDR43, WHAMM, WWOX, YTHDC1, YWHAE, ZKSCAN1, ZNF274, ZNF326, ZNF519, ZNG1A, ZRANB2

Column: mmc4.xlsx-Table_S4-Unnamed_37
Genes (355): ABCB4, ABCF2, ABHD12, ABHD17C, ACBD6, ACKR4, ACOX2, ACP3, ADA2, ADORA2B, ADRB2, AGPAT1, AKR1C3, ALDH3A2, ALDH9A1, ALG13, ALOX5AP, ANKDD1A, ANPEP, ANTXR1, ANXA1, APBA2, APOOL, APP, ARHGAP10, ARHGAP18, ARL3, ARTN, ASB13, ASIC1, ATAD5, ATMIN, ATP13A2, ATP6V1B1, ATP9B, B3GNT5, BAG6, BAIAP2, BBS7, BCL6, BGLAP, BICD1, BRD4, C6orf120, CALHM6, CALM1, CALR, CALU, CAMSAP2, CAPN2, CARM1, CASP1, CC2D1A, CCL2, CCL23, CCL3L3, CCND1, CCT5, CD302, CD36, CD4, CD83, CDA, CDC6, CEMIP2, CFLAR, CHI3L1, CHMP2B, CISD2, CKAP4, CLEC3B, CLIC6, CNRIP1, COG5, COL4A1, COL9A2, CPQ, CROT, CTIF, CX3CR1, CYB5R3, CYBB, CYP27A1, CYP2S1, CYP4V2, DAB2, DCTN4, DIP2B, DIRAS1, DLL3, DNAJC22, DNPH1, DPY19L1, DUSP4, EGFL7, EHD4, EIF5A, ELAC1, ELL2, EMC10, ERMAP, ERP27, EXOC2, FAM20C, FBRSL1, FBXO4, FCER1G, FCGR2A, FGGY, FGR, FHL2, FKBP1A, FOXD4, FOXP4, FYB1, GADD45A, GALC, GAS7, GLIPR1, GLIPR2, GLS, GNA14, GNG7, GNPNAT1, GOLM1, GOLT1B, GPD1L, GPRIN1, GTF2IRD1, H1-10, H2AC20, H2AC21, H2AC8, H2AZ2, H2BC12, H2BC21, H2BC5, HEMK1, HLCS, HMG20B, HP, HSD11B1, HSPA5, HVCN1, HYDIN, ICOSLG, IER5L, IGFBP7, IL10RB, IL12RB2, IL13RA1, IL1B, IL27RA, INF2, IQGAP2, ITGAM, KDM4B, KHSRP, KIFC3, KLHL2, KLHL3, KLHL35, LBR, LDHB, LIMA1, LMNA, LPAR1, LRFN3, LRRC17, LRRC59, LTC4S, LY86, MACROH2A2, MARCKS, MCFD2, MED13L, MED20, MMD, MRAS, MSC, MT1G, MTHFD2L, MXRA7, MYL9, MYOF, MYOZ1, NCF1, NCF2, NCOR2, NCS1, NDST1, NEDD4, NEDD4L, NFIX, NFKB2, NINJ2, NME8, NMI, NMT2, NOD2, NPM2, NQO1, NQO2, NR3C1, NSD1, NT5DC2, NT5E, NUDCD1, NXN, NXT2, OLIG1, OLIG2, ORAI3, OSGIN1, OSR2, OVGP1, P2RX1, PAICS, PALLD, PAPSS2, PARD6G, PARK7, PCGF5, PDE1B, PDE4D, PDLIM1, PDLIM7, PERP, PGBD5, PIGF, PITPNA, PITPNC1, PIWIL4, PKM, PKN2, PLA2G15, PLEKHA4, PLEKHH1, PLEKHO1, PLOD3, PLS1, PLXNA1, PNKD, PNPLA2, PODXL2, PPIE, PPP1R14C, PRDM1, PRR22, PSMC1, PSPC1, PTGFRN, PTMS, PTPRE, PYGL, PYROXD2, RAB31, RAB6A, RANBP9, RBM47, RCN1, REEP5, RGS20, RHBDL1, RHOBTB3, RHOQ, RNF135, RNF166, RNF170, RNF175, RNF19B, ROCK2, RPS6KA3, RSPO1, S100A11, SCAMP5, SCG5, SCIN, SDC2, SEC13, SETBP1, SFRP1, SFT2D3, SH3BGRL, SH3BGRL2, SIAE, SINHCAF, SLC25A34, SLC2A1, SLC35D2, SLC35D4, SLC7A7, SLITRK4, SMG8, SMIM8, SOX5, SPAG7, SRI, SRM, SRSF9, SSBP3, ST3GAL6, STK38L, SUB1, SUCNR1, SUFU, TERF1, TGFBI, TGFBR3, THBD, TM2D2, TMEM116, TMEM121B, TMEM243, TMEM31, TMEM50A, TMTC4, TNFAIP2, TNFAIP3, TNFRSF10B, TOP2B, TPCN1, TPM2, TRAF3IP3, TRAPPC9, TRG, TRHDE, TRIB1, TRMT44, TSPAN14, TSPAN6, TYRO3, UBASH3B, UBE2S, UGCG, UHMK1, UHRF1, USP9X, UTS2, VAMP5, VASP, VCL, VCX, VILL, VIT, WIPF2, WLS, WWC3, XRN2, YAF2, ZCCHC24, ZHX2, ZMYND12, ZNF385A, ZNF618

Column: mmc4.xlsx-Table_S4-Unnamed_38
Genes (186): AAK1, ABHD17B, ACP6, ACSL3, AGFG1, AKAP9, AKTIP, ALG11, ANAPC1, ANKRD36B, ARMC10, ARMC8, ASAH1, ATF2, ATRX, BCAP29, BRCA1, BRD10, BTBD1, CCM2, CCNT1, CCT6A, CCT7, CD38, CDK5RAP3, CDKN2C, CELF2, CENPN, CHEK1, CHMP2A, CLEC2D, CLK3, CNR1, COX20, CRCP, CSDE1, CSGALNACT2, CTDSPL2, CUL4B, CWC25, CYP20A1, DBR1, DCAF11, DENND1B, DEPDC1B, DHFR, DPH2, DPM2, DPP7, ECD, ECT2, EIF4H, ENPP4, EOLA1, FAF1, FASTK, GABPB2, GFM2, GIT2, GK, HBS1L, HMBS, HNMT, HNRNPA1, HNRNPM, HPS1, HSF1, HYCC2, ICE2, IFT38, IL6R, ILRUN, IRAK1BP1, ITGB1BP1, ITPRIPL2, JAK1, KATNAL1, KCNRG, KHDRBS3, KMT5B, KPNA5, LARP1B, LMBRD2, LRIF1, LRRC20, MAGED2, MARCHF3, MAX, MCM7, MCUB, MED27, MFN1, MOK, MRRF, NANP, NCAPH2, NEDD1, NEK7, NFAT5, NIPA2, NR2C2, NR2C2AP, NRAS, NSF, NSUN3, NUP37, NUP50, OTX1, PAK2, PCGF6, PCNA, PDE7A, PDZD7, PGAM1, PHKB, PIGW, PLAA, POLR1D, PPP2R1B, PPP2R5C, PPP4R2, PPP4R3A, PRIM2, PRKDC, PRMT2, PRPF6, PTPRC, RASSF1, RBAK, RBBP8, RBM12, RBM18, RCC1L, RFC3, RIF1, RIT1, RNF11, RNF19A, RNPS1, RPS6KA3, SBNO1, SEC22C, SLC23A3, SLC25A20, SLC25A3, SLC25A40, SLC30A1, SLC35G1, SLC39A9, SLC71A1, SLTM, SNX5, SON, STK17B, SYNRG, TAOK1, TAP2, TBC1D23, TCF19, TET1, TMEM64, TMF1, TMUB2, TOP1MT, TPM3, TRAPPC2, TSC22D1, TVP23B, UBR7, UGGT1, UGT8, USP32, USP4, WDR1, WDR43, WDR76, YTHDC1, ZC3HAV1, ZMYM5, ZMYND10, ZNF124, ZNF277, ZNF292, ZNF3, ZNG1A, ZRANB2

Column: mmc4.xlsx-Table_S4-Unnamed_39
Genes (193): ABCB4, ACKR4, ACOX2, ACP3, ACVR1, ADA2, ADCY6, AFTPH, AGPAT1, AGTRAP, ALAS1, ALOX5, ALOX5AP, AMH, ANKDD1A, ANKRD33, ANXA1, AP1S2, APOBR, ARHGAP18, ARHGAP25, ARHGEF3, ARID5B, ATAD5, ATG9A, ATN1, ATOSB, ATP13A2, B3GNT5, B3GNT8, BBS1, BEGAIN, BTG2, CASP7, CAST, CCL2, CCL20, CCL3L3, CCR1, CD300A, CD36, CDK19, CDKN1A, CEP162, CHI3L1, CLEC3B, CLN8, COG5, CSRNP1, CX3CR1, CXCL16, CYBB, CYP1B1, CYSTM1, DAB2, DCTN1, DEPP1, DIRAS1, DNAJC1, DNAJC22, DNM1, DTX3L, EIF1AX, EIF2AK2, ELL2, EMC10, EOMES, EPAS1, EPHB1, F11R, FAM120C, FAM20C, FCER1G, FERMT3, FGR, FIG4, FNIP2, FZD6, GADD45A, GAS7, GBP5, GNG7, GPNMB, GTPBP2, HBEGF, HECTD3, HIPK2, HMOX1, HP, HPSE, HTATIP2, HYDIN, IFI27L2, IFITM2, IL1B, IQGAP2, IRF9, ITGAM, KATNBL1, KCNMB1, KIFC3, LMNA, LRRC17, MAFB, MAPK7, MDK, MOB4, MOV10, MSC, MVP, MYL9, MYO1F, MYOZ1, NCF2, NEDD4L, NFE2, NFKB2, NHSL3, NIPAL3, NLRX1, NME8, NPM2, NPTX1, NRGN, NT5E, OLIG1, OPTN, ORAI3, OSTF1, OTUB2, PALLD, PARP12, PDE1B, PDLIM1, PECR, PIMREG, PKIB, PKM, PLA2G15, PLCB2, PLEKHA4, PLEKHO1, PLEKHO2, PPARD, PPP1R14C, PPP1R18, PPP1R26, PRAM1, PRDM1, PSENEN, PSMB9, PTGS1, PTMS, PYROXD2, RBM47, REC8, RMI2, RNH1, RPL14, RPS6KA3, RTN2, SEMA3A, SEMA6A, SEPTIN7, SETBP1, SFI1, SFRP1, SH3BGRL3, SHFL, SLA, SMPD1, SNAP23, SSBP3, ST14, STK38L, SUCNR1, TAPBPL, TGFBI, TGFBR2, TNFAIP2, TP53I3, TRAPPC9, TREM2, TRG, TRIM56, TRIM69, TSPAN14, UBASH3B, VASP, WIPI1, WWC3, YPEL3, ZNF385A

Column: mmc4.xlsx-Table_S4-Unnamed_40
Genes (147): AAK1, ABCB10, AFF1, AGPAT2, AHCTF1, ALG1, ANAPC1, ANKRD17, APP, ARRDC4, ATP13A3, BAG4, BCLAF1, BMP2K, BRI3BP, BRMS1L, CAPRIN1, CCDC137, CCNYL1, CCT7, CDK5RAP3, CDKN2C, CEP43, CHMP6, CKAP5, CLK3, COG8, CPEB4, CSDE1, CSGALNACT2, CTNNB1, DDX17, DHX37, DHX9, DNAJC11, DONSON, DPM2, DPP7, DPY19L3, DTD2, EIF4H, F8A3, FAF1, FAM156B, FARSA, FASTK, FASTKD4, FBXW7, FOXP2, GATD1, GDF11, GET4, GLCCI1, GRB2, HBS1L, HLTF, HMBS, HNRNPM, HSF1, HSPBP1, IKZF1, IL6R, ILF3, ING5, IPO11, ITPRIPL2, KIF5B, KITLG, KNL1, LAMP5, LARP1B, LRIF1, LY75, LYST, MAEA, MCCC2, MCUB, MDM2, MDM4, MED27, MINAR1, MRAS, NCAPH2, NEK7, NFYA, NME1, NUP37, NUP50, ONECUT2, OTX1, PCNA, PDE7A, PHC3, PHKB, PIAS2, PIM3, PKP4, PLAC8, PPP2R5C, PPP4R2, PRKDC, PRMT2, PRPF6, QKI, RAD21, RBPJ, RCC1L, RET, RNPS1, SAMHD1, SBNO1, SCAF11, SDHA, SEC22C, SEH1L, SKP2, SLC39A6, SLC39A9, SMYD2, SND1, SON, SORD, SOS1, SPAG9, SPTBN1, TASL, TGFBRAP1, THAP7, TMEM259, TMEM64, TOP1, TOP1MT, TRPM7, TUBB, TUBG1, UNC93B1, USP22, USP32, WASHC2C, WDR43, YTHDC1, ZC3HAV1, ZFP69B, ZNF124, ZNF3, ZNF644, ZRANB1

Column: mmc4.xlsx-Table_S4-Unnamed_41
Genes (442): AASDHPPT, ABCC5, ABCF2, ABCF3, ABHD6, ABITRAM, ACKR4, ACP2, ADA2, ADCY6, ADGRL1, ADSS1, AFG3L2, AGTPBP1, AHCYL1, ALG13, ALKBH8, ALOX5AP, AMH, ANAPC16, ANAPC2, ANKDD1A, ANKRD24, ANTXR1, AP1S2, ARHGEF16, ARID5B, ARMC6, ARTN, ASB7, ASIC1, ATAD5, ATN1, ATP13A2, ATP6AP1, ATP6V1B1, ATP8B2, B3GNT8, BARX1, BATF, BBS1, BCAT2, BCL7A, BCL7C, BEGAIN, BEX1, BEX3, BEX4, BGLAP, BICD1, BIRC5, BLCAP, BNIP3L, BRF1, BTG3, BUD23, C1orf198, C1orf52, C6orf89, CAMK2B, CAPN15, CARM1, CATSPER1, CATSPERE, CBX4, CBX6, CC2D1A, CCDC32, CCDC57, CCDC9B, CCL2, CCND1, CD300A, CD4, CD46, CDC25A, CDK10, CELF2, CEMIP2, CEP20, CFAP36, CHCHD10, CHMP6, CHPF2, CHST13, CHST7, CIRBP, CISD2, CIZ1, CKB, CLEC3B, CLK2, CNRIP1, COG2, COG5, COL7A1, COPS5, COPZ2, CPT1B, CSK, CTBP1, CTIF, CWC27, CXCL16, CYFIP2, DBN1, DBT, DCAF7, DCTN1, DDX10, DDX46, DENND6B, DEPDC1, DIPK1B, DIRAS1, DMWD, DNAH1, DNAJC30, DNM1, DOCK6, DPCD, DPP9, DUT, E2F5, ECI2, EDC3, EEF1A2, EFCAB14, EHMT2, EID2, EIF1AX, EIF3H, EIF5, EMC10, ENOX2, EOMES, EPHB1, EPHX2, EPM2A, ETS1, FABP5, FAIM, FAM117A, FAM174A, FAM174B, FAM193B, FAM241B, FBRSL1, FBXO21, FBXO31, FCHO1, FDX2, FHL2, FLVCR2, FOXC1, FOXD4, FOXD4L1, FOXL2, FOXP4, FSAF1, FYB1, GAS6, GDPD5, GID8, GIT1, GLI4, GLIPR2, GLS, GNG4, GNPNAT1, GSTM4, GTPBP3, H1-10, HADHA, HECTD3, HEXIM2, HEYL, HGD, HIPK2, HLCS, HMG20B, HNRNPU, HOXA10, HOXA5, HP, HSD11B1, IARS2, IDNK, IER5L, IFFO1, IFI27L2, IFT38, IFT43, IKBKE, IL1B, IL27RA, INF2, ITSN1, JADE2, JAZF1, JMJD4, KHDRBS1, KIFC3, KLHL30, KPNA2, LAMA5, LAT, LCOR, LMNA, LMNB1, LY6G5C, LZTS2, MACROH2A2, MALT1, MAMDC4, MAN2C1, MAP4K1, MAP4K4, MAPK12, MAPK13, MDK, ME1, MECR, MFN2, MICALL2, MLXIPL, MMAB, MRAS, MRPS23, MRPS34, MSH5, MSI2, MSTO1, MT1X, MTFR1L, MTHFD1, MTHFD1L, NAGPA, NAP1L3, NAP1L5, NCEH1, NDST1, NFIC, NFIX, NGRN, NIPSNAP1, NKX2-2, NLRX1, NME3, NMT2, NOL9, NOXA1, NPM2, NR1D2, NRGN, NRM, NRSN2, NSD1, NT5E, NUCKS1, NUF2, ODF2L, OGDHL, OGFRL1, OSBPL5, OSGIN1, P3H3, P4HTM, PAFAH2, PAK4, PANX2, PAPLN, PAQR6, PARVB, PCBP4, PCGF2, PDCD2L, PEMT, PEX10, PHF19, PHLDB3, PIERCE1, PIP5K1C, PKM, PKN3, PLCB2, PLCXD1, PLEC, PLEKHA4, PLEKHG2, PLPP7, PLXNB1, PNMA1, POGLUT1, POLR1F, PPIE, PPM1H, PPP3CB, PPP6R1, PRAM1, PRKAB2, PRR22, PSRC1, PSTPIP1, PTMS, PTP4A1, PTPRE, PVR, PYGL, PYROXD2, RAB11FIP1, RAI14, RALBP1, RAPGEFL1, RASA3, RASAL3, RECK, RELL2, RFC3, RFTN1, RHBDD2, RHOBTB3, RMI2, RNF166, RNF212, RNF25, ROCK2, RPA2, RPIA, RPP14, RPS6KA4, RRAGA, RRM1, RSAD1, SAPCD2, SCAMP5, SCG5, SCRN1, SEC31B, SECISBP2L, SETD1B, SFMBT1, SFRP1, SFXN5, SGSM2, SH3BP1, SH3GL1, SIN3B, SIX4, SLAIN1, SLC23A2, SLC25A15, SLC25A22, SLC25A37, SLC2A6, SLC38A1, SLC38A7, SLC7A7, SLC9A8, SMARCB1, SMARCC2, SMARCD3, SMC1A, SMIM11, SMTN, SNX3, SOX13, SPACA9, SPATA20, SRM, SRP68, SSBP3, STAR, SURF2, SURF6, SYMPK, SYT15, TACC3, TAF1, TAGLN, TAP2, TCAIM, TCEA2, TCEAL4, TCF4, TERF2IP, THUMPD1, TMEM123, TMEM134, TMEM135, TMEM167B, TMEM250, TMEM31, TNFAIP2, TNFRSF14, TNFSF14, TPD52L1, TPRG1L, TRMT10A, TRMT44, TRMU, TSC2, TSPAN3, TSPAN6, TTC5, TUBGCP6, TXNDC15, TYRO3, UBA6, UBALD1, UBASH3B, UBE2F, UBE2O, UBE2S, UNG, USF2, USP13, VAPA, VASH1, VEZT, VPS35L, VPS9D1, WDR27, WWC3, YJEFN3, YY1, ZBTB39, ZC3H12B, ZCCHC24, ZFP2, ZHX2, ZNF114, ZNF17, ZNF174, ZNF219, ZNF346, ZNF362, ZNF446, ZNF467, ZNF618, ZNF688, ZNF839

Column: mmc4.xlsx-Table_S4-Unnamed_42
Genes (438): AAMDC, ABHD3, ABRAXAS1, ACSS2, ADAM9, AFF1, AIDA, AIFM1, AK2, AKR1C3, ALG13, AMACR, AMD1, AMY2A, ANKRD36, ANKRD55, APP, ARID4B, ARL4A, ARL5B, ARMC10, ARMC8, ARSB, ART3, ASB3, ATF2, ATF4, ATP13A3, ATP5MC3, BANK1, BCAP29, BCLAF3, BLNK, BRI3BP, BRMS1L, BTBD7, BTN2A1, C3orf38, C6orf163, CAB39L, CACNA1E, CALCOCO2, CAMK2D, CAPRIN1, CASP6, CASP8, CASP9, CASZ1, CCNYL1, CCT6A, CCT7, CD44, CD84, CDC42EP3, CDIN1, CDK2, CELF2, CENPK, CEP120, CEP41, CEPT1, CLDN23, CLEC12A, CLEC2D, CLK3, CLSTN2, CNIH1, CNN2, CNTN4, CPEB4, CPM, CRCP, CRK, CRTAP, CSGALNACT2, CSTF1, CSTF3, CTBP1, CTBS, CUL4B, CXCL8, CXCR4, CYP1B1, CYP46A1, DBR1, DCAF11, DCANP1, DCBLD1, DDB1, DDIT4L, DEPTOR, DMXL2, DNAJB14, DNAJB9, DNAJC11, DNAJC5B, DONSON, DPAGT1, DPH2, DPP3, DPY19L3, DTNA, DUSP6, DYRK1A, EAF2, ECD, ECT2, EEF1AKMT3, EIF4H, ELF2, EMC1, ERBIN, ERI2, ERMP1, ETNK1, FAF1, FAM156B, FAM91A1, FBXL17, FBXO15, FBXO3, FBXO7, FBXW7, FCGR2A, FNTA, FOXP2, G3BP2, GALK2, GATC, GBP4, GBP5, GET4, GFM2, GNAQ, GOLGA7, GPHN, GPHRA, GPHRB, GPR137B, GPR183, H2AC6, H2AJ, H2BC21, HACD3, HDLBP, HESX1, HLTF, HM13, HNMT, HOOK3, HOXA9, IDH1, IGSF6, IKZF1, IKZF5, IL6R, ILRUN, ING3, ITGA4, ITGAV, ITGB1, ITPKA, ITPRIPL2, JAK1, KCNJ2, KHDRBS3, KIAA0319L, KIAA0930, KIAA1328, KITLG, KLC1, KMO, KMT5B, KYAT3, KYNU, LAIR2, LAMP2, LAMP5, LAP3, LARP1B, LBR, LIN52, LRIF1, LRRC1, LRRC3B, LSM12, LYG2, LYZ, M6PR, MAGED2, MANEA, MAP3K8, MAPKAP1, MARCHF3, MARCO, MAT2B, MAX, MBD1, MCCC2, MCL1, MCM7, MCRS1, MCU, MCUB, MDFIC, MEST, MFN1, MGAT4B, MGAT4C, MIER2, MILR1, MINDY3, MLC1, MOCS2, MR1, MRE11, MRFAP1L1, MRPS14, MS4A3, MS4A6A, MS4A7, MSL3, MSRB3, MTNAP1, MUC1, MXI1, MYO19, MYOF, NANP, NAT1, NCAPH2, NCOA7, NDUFAF5, NEDD1, NEK7, NFYA, NIPA2, NOMO2, NOMO3, NPEPPS, NR2C2AP, NRG4, NUDCD1, NUP35, NUP37, NUP50, NUP62CL, NUP98, OGG1, OSGIN2, PALM2AKAP2, PCCA, PDE4B, PDE4D, PDPK1, PDXDC1, PDXK, PEDS1, PGAM1, PGBD2, PGM3, PHACTR1, PHC3, PHF14, PHKB, PHTF2, PIGV, PIK3CB, PIM3, PIP4P2, PIWIL4, PKIB, PKP4, PLPP5, PLXDC2, POLR2J2, PPFIA1, PPFIBP1, PPP2R2D, PRDM10, PRIM2, PRKACB, PRKDC, PRMT2, PRPF6, PRSS12, PSEN1, PTPN22, PTPRC, PTPRO, PYROXD1, RAB18, RAB23, RAB28, RAD21, RAP1GDS1, RASGRP3, RASSF1, RB1, RBBP8, RBM12, RBPJ, RDX, RECQL5, RGCC, RGS20, RHEX, RNASE3, RNF122, RNLS, RNPS1, ROS1, RPS6KA3, RXFP1, SAMHD1, SAT1, SBNO1, SCAMP1, SCP2, SDHA, SEC22C, SEC23A, SEC24B, SEC31A, SEH1L, SEL1L2, SEL1L3, SERPINB2, SERPINB8, SETBP1, SETD3, SGIP1, SIGIRR, SKP2, SLC1A3, SLC22A4, SLC25A24, SLC25A40, SLC30A5, SLC35G1, SLC39A6, SLC39A9, SLC44A1, SLC51A, SLC71A1, SLCO4C1, SMPD4, SMYD2, SNAP23, SNAP25, SNTB1, SNX12, SON, SOS2, SP100, SP110, SPAG1, SPAG9, SPRING1, SPTBN1, SPTLC1, SPTLC2, SREK1IP1, SRI, ST8SIA4, STARD8, STOM, SUSD3, SYPL1, TASP1, TBC1D23, TCAIM, TCF19, TCP1, TFG, TGM4, TGM5, THAP4, THAP6, TM2D1, TM9SF1, TMED4, TMEM259, TMEM260, TMEM52B, TMEM64, TMLHE, TMPO, TMUB2, TNFSF10, TOP1MT, TPGS2, TPM3, TPST2, TRIM13, TRIM14, TRIM5, TRPM7, TRUB1, TSC1, TSC22D1, TUBB, TUBB6, TUBG1, TVP23C, TWF1, TWSG1, TXNDC5, UBA1, UBE2D4, UBE2W, UBL7, UGP2, UGT8, UQCC1, USP15, USP22, VAC14, VASN, VPS13C, VPS25, VPS35, WASHC2C, WDR47, WWOX, XYLT1, YTHDC1, YWHAE, YWHAZ, ZBTB16, ZC3HAV1, ZEB2, ZNF124, ZNF230, ZNF274, ZNF32, ZNF654, ZNF93
